Gene lists read by software from the paper's tables and supplementary files (Rummagene). Names were converted to human gene symbols, whatever the organism studied; row order is not kept.

Genes (120): AARSD1, ABCA2, ABCB11, ABLIM1, ABLIM3, ACACB, ACSM2A, ADGRG6, AFDN, AGAP1, AKAP6, ALB, AOPEP, BBS9, BRWD3, C12orf57, CCAR1, CCNB1IP1, CCND1, CFHR4, CHD3, CHD6, CHD8, CIDEB, CLIP4, CLYBL, CNOT1, CPA6, CTPS1, CYP2C9, DHFR, DOCK1, DOLPP1, DPYSL2, EEF2, EIPR1, ERBB2, ERCC6, EVA1A, FASN, FASTKD4, FOXO1, FOXRED2, FSTL4, FZD6, GCDH, GNL3, GON4L, GRAMD4, GRID2, HAUS6, HLCS, HSPA8, HSPA9, IHO1, KCTD2, KCTD5, KIAA0825, KIAA1217, LAMA3, LARP4, LHPP, MANBA, MATR3, MICU3, MTIF2, MXD4, MYOM1, NAXD, NOMO3, NOP56, NOP58, NSMAF, NUCLEOLIN, PFKL, PHYHD1, PITPNC1, POLR2H, POP1, POR, PPARA, RABGGTB, RACK1, RBMX, RBP4, RC3H1, RCC1, RNF152, RPL13A, RPL23A, RPS13, RPS20, RPSA, SDF4, SLC40A1, SLC4A7, SLC67A2, SLCO2B1, SLCO5A1, SNX5, SORCS2, SRSF5, STRBP, TBC1D14, TIPIN, TLK1, TMEM53, TNIP1, TNPO2, TRRAP, TTC34, UBAP2, USP9X, VAC14, WDR43, ZBTB20, ZMYM1, ZNF263, ZNF277, ZNF598
Column: oncotarget-07-54650-s006.docx-0-Supplementary_Table_S6B_Annotation_of_liver_piRNA_Like_6
Caption: 1 and 6, and, of note, 19 of them map to the mitochondrial chromosome (**Supplementary Table S6B**)

Paper: PMC5342370
